Paper: PMC11249403
Gene lists read by software from the paper's tables and supplementary files (Rummagene). Names were converted to human gene symbols, whatever the organism studied; row order is not kept.

Column: 10895_2023_Article_3392.nxml-Table_1-Sample
Genes (15): PSMD1 RPS13 RPS15 RPS16 RPS17 RPS18 RPS19 RPS20 RPS21 RPS23 RPS24 RPS25 RPS26 RPS27 RPS5
